Paper: PMC8718928
Source: Rummagene, which extracts columns of genes from supplementary tables. Genes are given as human symbols even where the study used another organism, and not in the table's order.

Column: DataSheet_2.xlsx-Total_miRNA_list-Target_gene
Caption: Click here for additional data file
Genes (700): PPOX KIF15 RASGRP4 KLF12 HDGFL2 NUDCD2 MCIDAS STX1A HTR4 CYP19A1 SHPRH ALKBH2 TLCD2 NUP155 VPS4A UAP1 SDK2 IL16 GRK4 WNK3 NFE2L1 LSM12 PLEKHB2 KPNA3 ST13 UGT3A1 TMED1 PYROXD1 PLPPR2 ACTL6A SUSD6 TRAK1 GRHL1 SP7 CAMK4 ZC3HC1 TCTA TET1 CDK20 HGF USF2 CYP51A1 MTTP SATB1 NTN4 SEMA4B AZGP1 MEPCE SOX4 ACSL1 INVS DENND2D SLC6A17 NKIRAS2 ROBO2 SFRP1 NCKAP1L HSPA4L GTPBP2 ABCF2 BCL11B ZFP91 MGAT3 LRRC59 EFNB2 FUBP3 PLTP OCA2 GRINA MRPL50 FOXF1 SNX15 ADGRB1 TMEM250 SPACA9 MAGI1 F11R SPTBN2 OSBPL9 FRK NBEAL1 PPTC7 CDK19 ERI1 SYNGR4 ATP6V0A2 RELT MRPS6 ZC3H12C MPP7 ABCG8 NRG3 CRKL IL2 CKAP2 AP5M1 CCDC6 CCNQ ORAI2 SLC1A1 ATP13A4 SLC66A3 NOTCH2 KLHL33 CDKL1 GEMIN8 CDC42EP3 ARPC2 TNFSF4 SAV1 TRIP12 DLGAP3 NEFL DDX19A GDPD5 CCDC77 KCTD20 SLC43A2 CIAO3 CHST12 TAF13 ALKBH1 NFIC RPS6KA4 CABP4 CLDN19 PPP4R1 LCOR MAPKAPK2 SEZ6 CDC40 VMAC CAPS SLC2A4RG CACNB1 CMC4 KLF10 POLR3A PLAUR ATXN7 CUEDC1 RET TCAIM ENTPD7 MRPL51 PSMD2 UPP1 DLX3 FOLH1 MCL1 PSMA7 RPS8 ESR1 SYNDIG1L RAD51C TMEM234 OVCA2 GLUL MLLT3 MAFB PKIB RIPOR3 IQCK BEND4 GPR158 UBR7 PIK3C2B GPC6 ANGPTL4 SLC25A20 ARHGAP36 CKB VSIG4 UBE2I FKBP1B EVI5 FAM110A NSUN4 NOTCH1 FZD8 CXCL13 CFAP20 CFAP119 ARMCX2 NLE1 TASOR TRIM32 UBN2 CTDSP2 ADK PLOD1 PPP2CA SNX20 DNPEP CHTOP MMP20 OCIAD2 SLC7A8 ZDHHC17 PDIK1L PEX12 NEMP1 KIF1B CREB3L1 CRIM1 ALKBH4 PPP1R16A GSTT1 PFKFB1 FGD5 FGFR2 AADAT TOX NTM TNFRSF11B EPB41L1 CCDC3 SDHA ASXL3 CHERP GDF11 HDAC9 FAM89A FGB TRPM6 RBM19 ADAMTS5 VPS13C C1QTNF6 CPS1 HEMK2 CBLC IL6ST TXNL4B PCOLCE2 GPR146 CHCHD1 SMAD1 THRA IL10RB YWHAZ PTEN MBNL1 MRPL44 SUCLA2 RETSAT LAMA4 SRSF7 CKAP4 FGD6 CALML5 GGCX PPP1R14D TAB3 VEGFC MACROD2 GLRX CUL4B TRIM25 TBXAS1 AACS RNF115 MRPL54 SLC2A1 SPRED1 CD300LG ABCD1 CDA OASL GLO1 TM9SF3 FOXK2 CPNE8 KANK2 ZNF638 MINDY2 CA1 NKD1 THNSL2 RICTOR EFR3A WNT2B ITGA5 TCHP GPR17 CHST13 MCOLN2 ZNF821 NGEF LRRC7 TMEM208 NSUN2 MARVELD1 USP16 AGGF1 NOL10 ANKRD27 PLCB4 NETO1 UBE2J1 SLC13A4 MINDY1 RASSF5 TOB2 FANCD2 IRS4 SREK1 CNP CASR YIPF4 BYSL RAB11FIP4 FLII GKN1 SRRT CCDC85A MMP9 P3H2 PITPNC1 ATP6V1G1 RPL35A MIDEAS CADM3 SLC35G2 HSPA13 AGFG1 ZC3H14 VAMP3 ANAPC11 CCNT2 SEC31B MSX1 PTPRS KRT80 ACER2 MAP3K9 ADD2 CLU TEKT3 DNM3 S100A5 SLC5A1 BAIAP2 TKFC SEL1L ARL5B SEMA4F FUS ACVRL1 CRADD NUPR2 LIMK1 SUMO2 CDKN2D DOK1 SLA RAP2C FBXO36 LONRF3 TTC9 CD93 RBAK SELENOT RAB4A FAM221B URM1 DLG5 SUPT6H NRN1 PEBP4 ADIPOR2 BUD13 HMOX2 VPS26C CLPP ILRUN LAMTOR1 TROAP GNLY NSMCE3 TGM1 ZNF385A FBXO45 FOXN2 PCDH11Y ILDR2 SLITRK4 PLEKHO2 CNIH1 PPP1R1A ANKRD42 SLC4A11 PPFIA4 SPCS1 ALG10 MEX3A POMGNT2 PPP1R11 MOSMO SMAD2 ITSN1 ZNF281 NCEH1 TOMM70 RABGAP1 BSG ZSCAN29 CBFB COL12A1 LRRTM3 H3-3B RBM46 CHST4 FBXW7 FAM117B MEF2C MYADM HAND2 IL13RA1 SEMA4D RNF144A ELMOD1 INSIG2 TMEM39A BCAN ZFHX4 MICU1 MAFF LZTS3 TNKS2 TSPYL4 FLOT1 ARHGEF15 FANCB MTA2 ZC3H10 KANK3 MMP27 NR4A2 GSDMC TRAFD1 URB2 ARMC7 NUDT12 NGFR BTBD6 SZRD1 RAB36 CDC73 RNF44 AREG RNF144B CDH6 IRX2 PHF13 CDH3 SUZ12 IGF2BP2 DUSP11 CSPG4 SF3B1 HNRNPA2B1 ILF3 CREBZF ELOVL6 GLIS3 USP5 LHX8 PHETA2 CAVIN4 NPAS3 MYOM1 SYNCRIP TRIM28 ABI2 PATJ STK38L TMEM120A GUCD1 PPP4R2 PROX1 TMEM107 KRTAP11-1 BCL10 FLCN JARID2 CCNG1 UBE2D4 ARPC4-TTLL3 NRBP2 DMTF1 KLF11 DNAJC25 RAD23B GDE1 NIP7 PHKG1 YOD1 AP1B1 PLSCR3 PPM1H MARCKS RCBTB1 ABI3 RABEP1 ELK4 SPR NBEA PLA2G4D TMEM50A USP47 GUCY1A2 SNX1 PEX5L FAM13C TOPORS SLC9A4 ENKUR SNF8 ZMYM6 FYTTD1 SRPK1 HOXC11 TEX261 RSRC2 MED11 TBC1D30 CDCA8 KCNJ10 ST14 GPR85 CTSA RASA1 P2RY2 TM9SF2 PI15 GANAB UBE2V1 ITGA6 UBE2G2 DNAJB1 PLIN2 RGS14 MAP3K3 BAZ2A TRAF5 DYNLL2 XRCC5 SLC12A6 TMEM80 CDH20 PDE2A GALM HELLS LYPLAL1 GTSE1 CD2AP B3GAT3 GLS2 STOX2 MBD6 GNG7 SLC22A3 SOCS4 ZNF423 RSPO3 SPRED3 PHF7 PLA2G4B MAPK8IP2 PRAME KCNG3 HRC SNRPB2 RAD51AP1 CHST1 BAG5 KCNH2 PLXDC2 PRRT1 ZBTB20 PPP6R3 PCYT1B CLNK VCAM1 SP3 PLCD1 KMT2D SLC48A1 LHX9 IQGAP3 TPPP TRIM41 MYOCD CCDC166 SPSB2 GAB1 NCAN TANK SERPINF2 TIGAR CHTF8 PPCDC RALGPS2 RAD51D KIAA1143 SMTN GK5 SRPRA SGPP1 LIN28A ABCA1 KBTBD12 GP5 MTCL1 PTPRD MC2R TRIM13 PRPF18 FOXC2 SAYSD1 HIPK2 INPP5K IPO11 FGF2 G6PC3 ELAC2 EPC2 RIMKLA POM121 UBE2H SERPINA12 PGRMC1 POSTN SGTA KIF5B PRUNE1 SGSH DMAC2L ARHGAP1 ANKRD12 SLC16A3 ADGRG2 AMER1 DNAJB4 TMEM229B FANCA ZNF48 NEDD4 RLBP1 SLCO3A1 TBL2 KRT73 TYRO3 KRAS NUMBL DIS3L2 TMEM135 VPS53 DDHD2 CFAP97D1 ABHD8 MIGA2 TMEM161B MKLN1 TFCP2 RELA RPL21 CTTN RCVRN ERICH5 CDO1 RDX SCRT2 BOD1 DLL1 RSPH10B RBFA GATAD2B PHF3 PHLDB3 CA2 DUSP18 MXI1 MMD2 EIF4A1 TCF12 ZNF174 ANK2 ELMO1 COL4A4 ANXA5 TNIK POGZ PSRC1 GTF3C5 CNOT6 SRSF1 PPP1CA SMG1

Column: DataSheet_3.xlsx-Shared_genes_miRNA_target-Gene
Caption: Click here for additional data file
Genes (37): SPRED1 FBXO36 DDX19A ROBO2 FGD5 ELMOD1 BSG CDCA8 IL16 LHX9 CASR TCTA ATP6V1G1 IQCK UBE2V1 ALKBH4 NCKAP1L ZNF48 FLOT1 ABCD1 RAD51D TEKT3 FKBP1B GUCD1 SELENOT PLXDC2 TRAK1 GLUL GANAB SNF8 CDC73 PI15 RNF144B ST13 PPP4R1 CNP UBE2G2

Column: fcimb-11-780424.nxml--Unnamed_0
Caption: genes were appeared in protein subcellular localization visualized by compartment analysis of stringDB ( **Table 3**)  Target genes of Mother SEC DE miRNAs intersected by four target prediction tools and the 16 target gene interactions generated by compartment analysis in StringDBGeneTEKT3DDX19ARAD51DIL16GLULATP6V1G1LHX9UBE2G2FKBP1BROBO2CNPFLOT1UBE2V1SELTRNF144BCASR
Genes (16): RNF144B FKBP1B FLOT1 TEKT3 RAD51D DDX19A CASR ROBO2 LHX9 GLUL SELENOT UBE2V1 CNP IL16 UBE2G2 ATP6V1G1
